Source: Rummagene, which extracts columns of genes from supplementary tables. Genes are given as human symbols even where the study used another organism, and not in the table's order.

Genes (10): ASS1 DLX5 DOK5 HOXA10 HOXA11 KLK6 KLK7 KLK8 NPR1 WT1
Column: oncotarget-03-212.nxml--Gene_Symbol

Paper: PMC3326651
